Source: Rummagene, which extracts columns of genes from supplementary tables. Genes are given as human symbols even where the study used another organism, and not in the table's order.

Genes (5): CD40, TNFSF11, AXIN1, CXCL1, CCL11
Column: HUMU-2026-4387817.nxml-Table_4-Mediation

Paper: PMC12878797
